Source: Rummagene, which extracts columns of genes from supplementary tables. Genes are given as human symbols even where the study used another organism, and not in the table's order.

Genes (12): NASP, EXO1, DAZL, SYCP1, BCLAF1, KAT7, KIT, RET, KDM3B, CENPH, MCM10, RIF1
Column: elife-78211.nxml--Antibody
Caption: against 12 proteins, of which eight antibodies did not work well for western blot (**Author response table 1**)  Antibodies used for validating the differentially spliced genes at the protein level in control and Srsf10-cKO isolated THY1+ spermatogoniaBCLAF1NASPMCM10MAM10CENPHRIF1KDM3BSYCP1EXO1DAZLRETKITKAT7

Paper: PMC9648972
